Gene lists read by software from the paper's tables and supplementary files (Rummagene). Names were converted to human gene symbols, whatever the organism studied; row order is not kept.

Genes (34): PTGR1, NQO1, ALDH1L1, AARS1, IDH3A, CYP2S1, SLC35A2, RAB15, TXNRD1, FMO5, SLCO1B3, EPHX1, NR1H3, ALDH1A1, MGST1, HMOX1, CYP1A1, GPX2, ABCC4, FTH1, CYP4F11, WARS1, CARS1, NCOA2, FAS, CD14, AKR1C1, ABCC3, AKR1C2, SULT1E1, YARS1, GSTA1, GCLM, GCLC
Column: 1471-2164-14-133.nxml--Unnamed_0
Caption: Interestingly, network analysis revealed that Padma **2**  Top canonical pathways and corresponding genes modulated by Padma 28 in HepG2 cellsPathway/GeneMetabolism of xenobiotics by cytochrome P450 (p-value: 3.82E-05; ratio: 10/178)CYP1A1PTGR1GSTA1AKR1C2AKR1C1CYP4F11MGST1ALDH1L1EPHX1CYP2S1Glutathione metabolism (p-value: 4,01E-04; ratio 7/92)GCLMGCLCGPX2RAB15IDH3AAminoacyl-tRNA biosynthesis (p-value: 4.24E-04; ratio 6/83)CARSYARSWARSGARSAARSMARSLPS/IL-1 mediated inhibition of RXR function (p-value: 1.82E-03; ratio 12/205)CD14ABCC4ABCC3NR1H3ALDH1A1SLC35A2SULT1E1SLCO1B3FMO5Nrf2-mediated oxidative stress response (p-value: 2.92E-03; ratio 11/181)HMOX1NQO1FTH1TXNRD1Aryl Hydrocarbon Receptor Signaling (p-value: 4.65E-03; ratio 9/150)FASNCOA2

Paper: PMC3598787
